Paper: PMC5772672
Source: Rummagene, which extracts columns of genes from supplementary tables. Genes are given as human symbols even where the study used another organism, and not in the table's order.

Column: 41598_2017_Article_18732.nxml--Unnamed_0
Caption: was no correlation between the levels of AID and any of the A3s (Table **2**)  Comparison of each AID and A3s expression in the adenoids and palatine tonsils(A) In the adenoidsA3AA3BA3CA3DA3FA3GA3H(B) In the palatine tonsils
Genes (6): APOBEC3H APOBEC3G APOBEC3D APOBEC3C APOBEC3F APOBEC3B
